Paper: PMC4411286
Source: Rummagene, which extracts columns of genes from supplementary tables. Genes are given as human symbols even where the study used another organism, and not in the table's order.

Column: ncomms7921-s10.xls-supplementary_table_10_-_epi_di-Supplementary_Data_9_-_Average_epipolymorphism_correlation_between_ERRBS_and_Miseq
Caption: Supplementary Data 9Average epipolymorphism correlation between ERRBS and MiSeq
Genes (5): CHSY1 ECHDC3 ENGASE LHX4 PACSIN1
